Gene lists read by software from the paper's tables and supplementary files (Rummagene). Names were converted to human gene symbols, whatever the organism studied; row order is not kept.

Genes (18): CD14, CDK4, CDK6, FHL3, LDOC1, MZF1, NFYC, SCAND1, SUMO1, ZNF174, ZNF202, ZNF24, ZNF473, ZNF513, ZNF623, ZNF688, ZNF768, ZSCAN2
Column: Table2.DOCX-0-Gene_Name
Caption: to probe the interaction and the presence of SCAN or zinc finger domains (Table **S2**)  Click here for additional data file

Paper: PMC5156680
